Paper: PMC12790719
Source: Rummagene, which extracts columns of genes from supplementary tables. Genes are given as human symbols even where the study used another organism, and not in the table's order.

Column: mmc2.xlsx-Table_S1-Table_S1_List_of_downregulated_genes_in_RICTOR-knockout_hESCs_related_to_Figure_3; mmc2.xlsx-Table_S1-Unnamed_7
Genes (120): PCDHGB4, HLA-DQB1, CER1, GDF3, CXCR4, ALPL, RIPK4, ABCC3, BMP2, PABPC4L, CXCL11, SPP1, C1orf226, DKK4, ACKR3, DIO3, MIXL1, DLX3, FGF17, ZFP42, CASZ1, KIT, TLL1, GATA6, MSX2, HNF4A, HTR1D, FOXA2, SHH, LHX5, SLCO2A1, HAS2, SIX6, LRRN4, PAPPA, CNPY1, IGFBP5, MNX1, TRPA1, ITPR3, SOX17, FOXI3, CLDN1, BAG2, HES2, MYOF, LITAF, FLI1, COL4A1, RPP25, WNT9A, NKX1-2, ANKRD1, ALPP, NOX4, ITGA9, TFAP2A, SLC39A8, SLCO4C1, DKK1, ANXA1, NFIL3, ERFE, MATCAP2, GATA4, DLK1, PAX7, SFN, PPA1, MCAM, DMBX1, CXCL5, SP5, MYOZ1, LHX1, ANKDD1A, CBR3, TMEM51, C7orf57, PCDHA13, ARHGAP40, LMX1B, SOX21, STRA6, NHSL1, FAM221A, ALPG, DPYSL3, DCPH1, NTN1, GDF7, CA8, ATP10A, WDR72, GALR2, TLL2, HLX, GJA1, HAPLN1, ASTE1, TNFRSF8, SAMD3, LRRC34, NRG2, KEL, TWIST1, OAT, GBX2, NPFFR2, GYPC, ALDH1A3, TOX2, FGFBP3, RAB12, PKIB, PIK3AP1, ZNF578, SMIM10, FZD10, GAD1

Column: mmc3.xlsx-Table_S2-Table_S2_List_of_upregulated_genes_in_RICTOR-Knockout_hESCs_related_to_Figure_3; mmc3.xlsx-Table_S2-Unnamed_7
Genes (54): PLEKHG3, C2CD2, AGO1, CD163L1, DZIP1, ZFHX2, GLB1L2, RNF227, CLDN19, EMX1, MXRA8, MYORG, DZANK1, ABCA1, NAB2, HLA-E, WDR24, GPR27, CLIP2, MAGEA4, ASB2, NOS3, MFGE8, SELENOP, CXCL3, RCAN1, PTGIS, GRPR, SLC2A12, ARHGAP23, PMAIP1, ERVH48-1, LRRC61, BCO1, SARDH, HPGD, PRKD1, CA11, MSH5, MFAP4, HIC1, GREM2, ANGPTL1, ENO4, HAPLN3, ENHO, DUSP2, TYW3, CD248, PCED1A, KLK13, PDGFB, GPC4, C1S
